Paper: PMC8242060
Gene lists read by software from the paper's tables and supplementary files (Rummagene). Names were converted to human gene symbols, whatever the organism studied; row order is not kept.

Column: main.nxml--Gene
Caption: protocol. To analyze the expression levels of cytokines, primers were designed using Primer-BLAST (https://www.ncbi.nlm.nih.gov/tools/primer-blast/; **Table 1**)  Sequences of primers used for quantitative real-time PCR analysis of gene expressionGAPDHRIFN-αIFN-βIFN-γIL-1βIL-4IL-6IL-17ACCL2CCL4CCL17TRAF3TRAF6
Genes (9): CCL17, CCL2, CCL4, GAPDH, IL17A, IL4, IL6, TRAF3, TRAF6
